Paper: PMC7934265 (part 3 of 4)
Gene lists read by software from the paper's tables and supplementary files (Rummagene). Names were converted to human gene symbols, whatever the organism studied; row order is not kept.

Column: 13195_2021_794_MOESM2_ESM.xlsx-Table_S3-Unnamed_19
Genes (2106): SYTL2, ERICH3, NDUFAF2, CTNND2, P2RX7, TMEM178B, PSMD14, CHI3L1, MSX2, BBS9, GATAD2B, CLINT1, WDSUB1, ST6GAL2, MED20, OR10H5, PRELID2, SYPL1, XKR9, TNFRSF10D, COMMD2, PELI1, ADAMTSL1, FHAD1, FOXP4, NPAS2, RGS1, PIAS1, C1orf87, SOX6, FAM185A, NEB, TRIM9, COL15A1, EFR3A, LIN54, DNAH14, KSR2, LIMCH1, DNM3, TSNARE1, ATG4C, STPG2, PLEK, SGMS1, HTR4, EFNA5, GRHL1, INO80D, ALG6, CCDC30, FBXO3, TDRD3, MAN1A1, FYTTD1, RBM33, EDN1, SLC25A26, SUGCT, CCDC80, STX6, UGT3A1, DBX2, NELL1, OR10X1, IQGAP3, OR1S1, SMPD3, EMCN, VPS8, DNAH8, RBFOX3, KCNJ3, KCNAB2, SVEP1, DNAI3, PAK1, DPP10, GPD2, DEUP1, PRDM16, MED13L, SLC27A6, FREM1, FBLN5, MB21D2, IFT122, HPS3, CYP7A1, FIGN, NKAIN2, KIAA1958, ASXL2, OTOG, GRID2, GALNT6, MCC, CA10, MAP6, ORC4, GAP43, OR2B2, ATP8A2, EML6, ZNF618, TENM2, RFX8, R3HCC1, FANCI, CLDN16, UNC13C, FOXP1, PARD3B, MYO1B, PRDM5, KCNIP4, THRB, ESYT3, ERCC8, SASH1, REL, MRPS27, SV2C, ALK, ADARB2, SND1, TNN, NRG2, PPM1L, TRIM63, SYT9, RPN1, CPM, LAMC1, RAB2A, BCKDHB, MRRF, FSTL5, ANKRD35, THEMIS2, C6, TLK1, ZFPM1, C4orf33, ASTN2, CEP120, RTN4RL1, ANKRD30A, HIPK1, YWHAG, CCDC12, VWF, CHRM3, GALNT13, RBM20, CACNB2, SLC61A1, NLRP14, SOCS7, C6orf62, SPATA16, UNC80, TSHZ1, ELAVL2, GPM6A, TMCC2, TWIST1, NMNAT3, CIROZ, OR13F1, SLC1A1, RSL24D1, EFCAB12, PEX7, TAPT1, ECEL1, FHIT, CNKSR3, DLGAP2, ANTXR2, TRABD2B, SLC44A3, GAD1, KIAA1549, NAV2, SPHKAP, RYK, OR8D4, SEPSECS, CTDSPL, DSCAML1, EHBP1, TYW3, POGZ, P3H2, RABEPK, IMMP2L, EPHB1, SLC35F1, MAGI2, FAT4, NUB1, SPOCK2, PPTC7, CCDC85C, PCNX2, FGF14, HIVEP3, CLEC16A, PAM, DOCK2, SLAMF1, PTPRD, SPPL3, NRXN2, FOXQ1, HERC1, CORIN, POP1, MITF, FNBP1, GDA, COL12A1, ADGRL3, TAF3, LDLRAP1, CAPZB, ARMH3, FREM2, CPB1, MYO3A, ZXDC, CNTNAP2, SLC22A10, NAA40, TMEM229B, MYSM1, MROH2A, LRRTM4, PLS1, PCDH15, ADAMTS6, IL6R, CUX2, KIF6, MIER1, TET2, FAHD2B, RCAN2, LYST, LMX1A, POU2F3, PDE1A, HIBADH, GORASP2, ADAM19, ADAMTS14, RREB1, LIN28A, SNX25, PTCHD3, LYPLAL1, MAST4, C12orf75, OSBPL6, DENND2C, ANKRD18B, TRA2A, NYAP2, MSRB3, SPTBN1, PPP1R12B, CNTN4, PRKG1, FGGY, PPP3CA, C7orf57, ARSB, EPB41L4A, KALRN, ZKSCAN1, CCN1, COL25A1, ATP7B, LAMC2, REEP1, TMEM128, CDC73, TBC1D8, EFNA1, CTSB, ZBTB16, VIT, CPNE3, ESYT2, SIK1, ACOXL, MAP2K5, ZSWIM5, SLIT2, UCP1, DDAH1, SAMD12, C2orf76, KIRREL3, PLD5, PAAF1, MSI2, PRAG1, CDK19, LRIT3, RSPO2, RSRC1, SDCCAG8, EPHA3, BCAT1, CCDC88A, GLP1R, CTBP2, ACVRL1, VRK1, HRG, KRT74, CCDC186, NCOA2, HIVEP1, GALNT17, CTTNBP2, EGLN3, ZBTB7C, UBQLN1, COL6A3, CLDN11, SRGAP2, STOX2, GKAP1, DIPK2A, MFHAS1, ZCCHC7, FAM131C, PRUNE2, OR8K1, ZNF592, KIF21B, FYN, RP1L1, FAM194C, PLA2G2C, TFG, PIM1, CHD7, SLC9C1, TLN1, ADAM12, DLG1, EML1, ENOX1, SIM1, PLXNA1, KMO, PIPOX, PRKN, CELSR2, BSND, CARTPT, CD72, LIN52, SPATA7, LRBA, NRDC, GSDMC, AUTS2, NBEAL2, NRP2, IL1RAP, KCNQ3, GFI1, HMG20A, ATP8A1, RCN1, MEAK7, LHFPL3, TSGA10, EXOC4, STEAP2, OSR1, NRN1, USP24, DGKG, MPZL2, PRTG, MMP2, FKBP5, ALG8, PAPPA2, WDFY3, TRIM71, KLF7, MOB3B, EFNA3, SPAG17, COL14A1, LCE1C, RNF150, MRO, AKAP12, FGFR1, XRCC5, EYA3, INSL6, ERI1, BMP6, ARRB1, ODF2L, TMEM64, STMN2, CAPN2, EPHA10, MARCHF1, LDLRAD3, CTSG, SERTAD2, TTC21A, CDYL, ITGA6, CREB5, APOB, DIAPH3, EPHX1, FYCO1, PDZRN3, RHOJ, ADAMTSL3, PPA2, FSIP2, ITGA4, EPM2A, GRIN2A, NR5A2, DOCK10, CHST3, POLD3, VPS53, OXCT1, MPP7, ZNF141, FIBCD1, STARD13, RAP1GAP, LTF, DMRT2, SHISA9, SSR1, YTHDF2, HDAC9, EGR2, LZTFL1, HSD17B12, SCN5A, KHDRBS2, MBNL2, TAX1BP1, IKZF1, TSC22D2, PARVA, SYNCRIP, UBR3, ST6GALNAC3, MECR, GLYATL3, DAAM2, WDFY1, MLF2, DRD2, TMEM266, MON2, OR2F2, MCU, APBB2, CTNNA2, WDPCP, ANXA5, PDCD6IP, BTC, PLEKHA7, SGK1, IRF5, PBX3, ANXA3, TES, GBE1, ADCY3, AGMO, RBPJ, PTPN14, OR13D1, THBS1, ITGA9, RNF144A, BMAL1, PDE11A, MEGF10, S100Z, OR4C15, KLHL29, USH2A, FAM184B, LMTK2, SUSD4, PTX4, OR5M11, PCDH9, E2F2, CNOT12, GABBR2, PLEKHM3, ZDHHC21, ZC3H3, WSCD2, IGSF11, GRIP1, NAALADL2, BMPR1B, DENND1A, RHOBTB1, ANKFN1, COL9A1, CDH11, BCO1, CALCOCO2, MUC6, PPP2R2B, CCSER1, TFDP2, SCD5, DMGDH, NIPSNAP2, FUCA1, CYP4B1, EVI5, TMED5, MYH15, NEK10, RGL1, WBP1L, KHDRBS3, ZMAT4, OLFM1, PRDM1, RNF220, KDM4C, C5orf46, SLITRK6, GPR6, MAGEF1, CELSR3, NCOA1, EYA4, CYP20A1, WNT5A, CDC7, GLRA1, WRN, CFAP77, PDGFC, NFATC4, GTPBP10, NSD3, PATJ, RYR2, WNT8A, OR8D1, LPO, RAD51B, ZNF385B, DNER, CCN4, TRIQK, CNTLN, SCML4, NEUROD6, IL17RD, MGAT4A, POLR1E, GPR156, WNT4, POU2AF1, PDSS1, TUB, RIC1, RFTN1, SLC6A1, NCALD, PEX5L, RUSC2, ZPLD1, UBE3B, UBTD1, SLC5A6, DNAJC13, ALS2CL, CDK7, SNX18, PPP1R21, AGAP1, PKD2, BIRC6, GRIK3, FAM135A, DMRT1, TLR3, CDKN2C, DSG1, PDE2A, ARSI, PHC3, STX18, GABRB1, NDUFA8, CPNE5, CCDC50, PFKFB2, KIF13A, OR2A2, PDE4D, VARS2, SLC25A21, EIF4E, MTARC2, RNF183, PPA1, COL22A1, NOS1AP, LTBP1, LRRC3B, NUP54, LARP1, PHF21A, ITGAV, ATP13A4, TMEM156, CSRNP3, EPHA4, TENM3, TRIM62, EFCC1, ERCC3, RHBG, NRXN3, ATXN1, CYP7B1, SMC5, SP8, MAML2, SRPK2, SMPDL3A, COL11A2, IGSF21, FAM171A1, CDADC1, MIPOL1, PURG, FHIP2A, SLC44A5, SEMA5B, LRSAM1, PTPRZ1, ADAMTS2, METTL13, GTF2A1, DPYSL2, RAMP3, GRM8, ASTN1, EFEMP1, CDON, ATP10B, SLC35G2, WDR33, GALNT2, SNX29, SMOC1, GFPT2, MSL2, EPHB2, LPP, ADGRL4, SERGEF, LRP1B, ARHGAP24, NAB1, ITPR1, HNF4G, ABCA4, DAZL, POU6F2, ATP6V1C1, EPB41L4B, NIPAL1, PAX5, DYNC2LI1, CNTN5, CACNA1A, TLE1, CSMD3, SUPT3H, WWC2, SAP30L, KCND2, HEG1, GAREM2, TGFB2, COPS7A, GSK3B, KPLCE, CHN2, TYR, VPS13B, PXDNL, RNF180, ATF2, IFT43, SH3BGRL2, RBMS2, CERKL, ST8SIA2, ITGBL1, SIK2, TOX, USP34, CCDC171, CWC22, CACNA1E, ABCA1, STK39, LSAMP, COL27A1, ZBTB7B, EPHA8, ULK4, BEST3, ABCA12, GLRX3, PRMT6, CIT, RARS1, OSBPL10, L3MBTL3, TMEM163, CLCN1, PLA2G4A, KLHL32, FMN2, CDH18, FUT9, LINGO1, PCMT1, CHI3L2, POU3F2, WDR41, FRK, NR4A3, MYO5B, COL1A2, ALPK1, ALDH1A2, GRK5, SH3RF3, GPC5, WWC1, ZC3H11A, PACRG, RXFP1, WDR49, OLFM2, PLEKHG3, SPAG16, PHGDH, HAS3, GRM1, ALPL, THEMIS, BICC1, RAB10, ARPC2, RBFOX1, RASAL1, MVB12B, MYO18A, EFHB, SARDH, C5orf47, PLK2, QTMAN, C10orf90, CWC25, FAT2, PRR16, FOXO6, C1orf21, TBX15, OR1L8, SLC25A13, NPAS3, PSMB7, MCIDAS, BRD8, SEC23B, GPR155, ADGRG6, HERPUD2, TMEFF2, SEPTIN11, PCP4L1, MET, AOAH, ILDR2, ST18, MAPKAP1, GPX7, CADM1, UBQLN4, OR4D6, HYAL4, DNAAF11, ATP8B4, TRPC6, KCNT2, LEMD2, DUSP5, SAAL1, SRGAP3, ERRFI1, ABTB2, MMP15, COL21A1, ADAMTS20, MTA3, MEIS2, UBXN2B, COL5A2, MTUS1, BATF, PIK3R3, BMPER, MTOR, KCNS3, SEMA5A, GSN, TFEC, CNMD, THEM4, PLEKHA5, EIF5B, KDM3A, GLO1, BACH2, DUSP6, DNASE1L3, GRIK2, TNC, IPO5, MOXD1, KCTD15, PPFIA4, CA8, SUMF1, KSR1, FLNB, FAT3, RBMXL2, PTPRO, PDE6C, NCAPG, C8A, SYNPR, ICA1, SORBS2, FBXO32, PLXNA4, SLC7A2, STPG1, PREX2, DLGAP3, TSPAN9, AMPD3, APBA1, TDRD5, GRAMD1C, VPS41, SYNPO2, NTNG1, UNC79, ANO7, TTLL7, ALG14, KRTAP5-8, ACOT11, DOCK4, DDHD1, F13A1, MKLN1, HTR3D, SELENOP, APIP, CAMK2B, SAMD5, NEK7, SLC6A7, LGR6, NPPC, PAX3, RASGEF1B, ADCY9, ELAPOR2, FARP1, CILK1, ABTB3, PLCL1, SIAH3, WWOX, NRXN1, AK5, GFPT1, PAMR1, TRPC4, PGR, SASS6, BTRC, SOSTDC1, HCRTR2, SLC60A1, ZNF608, RAP1A, PARL, VGLL3, PHC2, STX8, SLIT3, ODAD2, CACNA1D, CDH12, FBXO36, GBP3, BAZ2B, GRIK4, MATN2, FBXL17, TINAG, LHFPL2, HIVEP2, OR11L1, COL13A1, RASSF6, INSIG2, TENM4, CAMK2D, KRT75, RP9, OR52J3, VGLL4, LDB1, EML5, ITPRID1, PDE1C, RABGAP1L, ABL1, RNF130, CCDC91, NUCB2, CGAS, KRT19, COG5, SLC4A4, SLC22A1, PLD1, SHISA3, IFFO2, IFIH1, AGR2, CNTN1, CFAP54, NSG2, SNRK, DIS3L2, DAB2IP, MUC17, ATP6V1E2, RALYL, YEATS2, ZNF365, SBF2, BBX, PUF60, RNF19B, SPEG, ROBO2, KCNH5, KRT71, DDX10, MBD5, NHLH2, NAA15, HTT, HTR7, FAM78B, TRIO, CIMAP2, PRKD1, MYO10, CFTR, DEPTOR, UMAD1, KCNIP3, IQCE, CCNJL, MUC12, LY9, UVSSA, TFAP2B, NRG3, TNR, JAZF1, NIPAL2, TACC2, HMCN1, MEIS1, YTHDC2, CDHR3, GNAQ, UTP25, SH3RF2, OTUD7B, NSMCE2, TAB2, LHX4, NPNT, LAMA2, SNX7, ZFAT, SACM1L, SUSD6, PDE12, ARHGEF3, THSD7A, EBF3, ZNF804B, ALCAM, CDH23, FAM110B, SCN8A, PDE4B, PLEKHG4B, CEP112, CNNM1, PKP4, OPA1, CRYGC, NCKAP5, PRSS56, MAPK9, RET, RHOT1, MACROH2A2, ASAH1, DCHS2, CABCOCO1, TTLL10, WDR64, LRRC4C, ALMS1, RTN4, SLCO2A1, VEPH1, ZFR, KCNH7, KATNBL1, MSRA, SOBP, EIF2B5, OR2W3, NWD2, C16orf95, ASIC2, TAGLN3, ZNF407, MEGF11, BCL9, FEZ2, BCL11B, PIK3C2B, CKAP5, CADM2, SPTBN4, MAPK14, SYNGAP1, PIP5K1B, RGS6, XPOT, AKAP13, DCAF6, FEZ1, TACR1, NFYC, CDC42BPA, UPK3B, LAMB1, FNDC3B, TGOLN2, CAMK4, MDGA2, KCNK3, SLC22A14, BIN3, ZBTB18, AKT3, CDH20, CHST11, PKHD1, SELENOI, EXOC6, TRIM29, SEC23A, PCSK7, PAPOLG, CDV3, MOBP, KLHDC7A, VPS13D, NDUFS4, SLC17A2, ENTPD1, TAF2, CACNA2D3, GPATCH2L, DNAH9, MDGA1, SPRED2, MDH1B, KIRREL1, SLC35F3, HLA-DOA, RAI14, CPOX, FRMD4B, OTOR, FAM171B, CDC25C, SYPL2, MBL2, CHSY1, GCA, SGCD, SGIP1, NBPF3, CRIM1, ST6GALNAC5, CACNA2D1, RORA, KCNK2, ATXN7L1, RBM24, ALDH3B2, UBL3, NR3C1, TBC1D5, ANXA13, CD96, NKAIN3, HMGCLL1, FGF12, SPRR1A, OR2M7, NHLRC2, KCNK5, CALD1, TXNDC8, BTG2, ADGRV1, POU3F1, SPOCD1, CCDC66, TAFA1, HDAC2, RRP12, MTF2, DMRTA2, CSMD1, TBL1XR1, ENTREP1, CACNA2D2, CLIC4, LYPD6, ARHGEF10L, ARHGEF28, PRKCH, CTTNBP2NL, C9, TFAP2A, SYT2, SH3BP5, TLR10, SIL1, HSD17B4, CRACR2A, CITED2, KIF4B, SORCS1, RGS7BP, MICU2, TMC1, CASD1, ITPR2, PLXDC2, KLF12, CPS1, PHACTR4, ARHGEF19, ZNF638, CNTRL, MCTP1, ADAMTS3, TMTC1, AP3B1, TANC1, PLXNA2, VTI1A, CD8A, IKZF2, MEOX2, ARMH1, PGBD5, SLC8A1, CHD4, CSPG5, SERPING1, CLGN, SHOC1, STAC, TSPAN12, NARS2, CRYBG2, HS3ST4, FBN2, HIBCH, MLLT3, MAPRE3, UGGT2, FSIP1, PXK, LEPR, PAPSS1, LAMC3, PRKCB, C1QL2, TGFBR3, DOK7, BRD10, MSGN1, TMEM135, FANCC, PTPRK, ESR1, SRBD1, ZC3H13, CARMIL3, SDK2, ZNF385D, ROBO1, FRRS1, SP4, SH3D19, TRAT1, TNS4, B4GALNT3, RBM19, PDE6D, CLDN10, RANBP9, SUSD1, NUP93, CPN2, OLFM3, DOCK1, KLHL24, WDR47, ANK3, DTNB, SORBS1, ABCC5, SNX24, UNC5C, CAND2, NEDD9, INPP5A, LMX1B, ADD2, PSAT1, SATB2, ABT1, RSPO3, RTKN2, VANGL1, FZD1, PAX2, SCN3A, FCGR2A, AFG1L, UBR4, ITPR3, IRF2BPL, OR9Q2, MALRD1, GPD1L, CTNNA3, SMYD3, CDA, CSMD2, DNAH1, WWTR1, C12orf42, MARCHF4, SLC1A2, WDR17, BABAM2, HR, ITSN2, COL8A1, MLIP, PPP2R3A, CHIA, SLC9A9, ARAP2, ABI3BP, TTLL11, UQCC6, RNF145, ADGRA3, AKAP10, TMEM247, PTN, GARIN1B, CPXM2, VPS54, KCND3, ADD1, ANKRD28, ALAS1, EDARADD, PAIP1, OR10T2, KIF1B, WNT2B, CNOT6L, SPMIP4, STEAP1B, WWP1, SPOCK1, ZEB2, MAP3K13, ERO1B, OR5M10, PCDHA1, OPRD1, HOXC4, CAP1, COPG1, ETS1, HMCN2, PAX4, ABCB11, ZNF800, MAP3K7, MED27, LUZP2, PRRC2A, HHEX, DAPL1, SYNPO, VAV3, FLI1, TP63, TMC7, BMP5, ADCY5, IFRD1, SYT14, UTP11, ARHGAP25, LRMDA, TLL2, EPHA7, CATSPER3, DCLK2, AOPEP, ZNF423, TOGARAM2, KCNN3, OLA1, TBCA, EYA1, SYNE1, DOCK5, DNAI1, EGFLAM, MS4A6E, CENPQ, MCPH1, FTO, RGS17, NHSL3, BMP8A, LDAF1, PDE7B, PKDCC, ANKDD1B, USP49, COQ5, TENT5A, TTC27, CDX1, PLEKHA6, RBMS1, NRAP, NDFIP1, SLC38A1, EHF, RNF44, ACTA1, SENP6, ARHGAP15, KRT4, TGFA, FARS2, CCDC18, CCDC167, TG, DDX60L, FBXO30, EIF2AK3, BTN2A1, CDKL2, CD109, PTGER2, WASL, NOX3, SOX13, PTPRU, FTCDNL1, ZNF736, BCL11A, CEP41, CDKAL1, NXPH1, FOCAD, LDB2, SCYL3, RORC, ERC2, WDR35, GABRP, SLC25A24, ARHGAP18, ULK3, PCDH17, EIF4G3, ERAP1, PANK4, HIGD1A, MAP3K20, IRAK2, KCNH1, TNIK, PKP1, CA3, TPH2, PTK2B, YIPF5, RALGPS1, DUSP8, SLC40A1, FBXL7, POLR2M, BRSK2, COLGALT2, MYCL, SUCLG2, STARD3NL, PARP8, MPDZ, SLC13A1, CFAP299, DAO, SORCS3, IGFN1, YAP1, MOCOS, PLXND1, ABCC8, ABLIM2, FMNL2, TRPM3, DAB1, CNTNAP5, WARS2, BCHE, CFAP221, GATA3, ARB2A, PDZK1, CWC27, EYS, PDLIM5, ACTN2, TAFA4, DDX59, TBX18, PTH2R, DAB2, SLC2A1, KLF10, NIBAN1, COL19A1, MGMT, PDZRN4, NFIB, KCTD16, PKD2L2, CEP350, SYT1, STK3, FAM13B, RIMS1, XIRP2, TPM2, RAD18, RALB, HELT, ELMO1, FER, ST8SIA6, SLC24A2, DNAH11, LRP2, HFM1, CPN1, RNF6, PDGFRL, LRFN2, BRK1, GRIA4, TPRG1, RAPGEF5, CYRIA, SZT2, KIFAP3, CTNNB1, EBF1, ARID1B, GALC, NKAIN1, ZFP37, GRB14, CRADD, ZMIZ2, OPRM1, CEP85L, SUCO, TAF1B, TNS1, CACNB4, RAPGEF4, FMN1, HSPG2, PRKCD, EPS15, ANO4, AKAP19, TMEM45A, NPVF, SPATA17, ARHGAP20, EPB41L2, ZBTB20, AK9, ROCK2, IGF1R, PEX14, ANKS1B, AIG1, PLA2R1, DAAM1, SMYD4, ANXA11, WNT5B, COG6, FGB, ZBBX, NUDCD3, PCNX1, GPR85, GSDME, ANGPT1, TOX3, KANK3, PARD3, RUNX2, PPIG, TASOR, LRRN2, CRYL1, ZCWPW2, CEP128, S100PBP, IMPDH1, STK10, ATOH8, LMOD1, KCNMA1, NTM, FSHR, ADORA3, KCNQ5, DYNC1I1, CADPS, STRIP2, PRIM2, MECOM, KLB, CFDP1, NEGR1, PIK3C2A, AFF3, ZMIZ1, CA6, COP1, MYO5A, GLT6D1, SNRNP40, GLIS3, PTGFRN, RAB1A, HADHB, ENPP6, UBE2K, GUCA1C, LINGO2, MYL1, FGF10, COL16A1, ADAMTS7, ARID5B, SPTB, TMPRSS5, TRPM7, FST, CCDC69, INPP4A, ANKRD44, CRB1, DHCR24, A1CF, IQSEC1, DGKB, SPINK5, IFT54, MAN1A2, VPS45, IQCJ-SCHIP1, FERMT2, FSTL4, NFASC, NCAM1, PBX1, PPARG, TPO, UBE2E3, ORC3, SLC15A2, PTPRF, EMX1, RELN, AGBL4, KCNAB1, SDK1, SCN2A, PCLO, CXXC5, RPH3A, CAMKMT, MCCC1, EPO, FOXP2, JAM3, C2CD3, CYFIP1, NEXN, CEP63, ARL15, ZNF438, CDH10, DAGLA, SLC26A9, KLHL3, VPS26A, KLHL31, TESK2, EML4, MGST1, XPR1, CD34, EPHX4, HS6ST1, C8orf34, HS3ST2, DLG2, CDK14, RPGRIP1L, MAP3K19, TLL1, JADE2, DENND2A, FANCL, HAAO, ITGB3BP, SIDT1, PAPPA, CRACD, ANK2, RORB, GADL1, FAM107A, NACA, RNF17, DYSF, TRPS1, RIMS2, CDK6, HBEGF, ABCB5, FAM174B, SOAT1, TRIT1, ELAPOR1, KCTD8, MYPN, GPRC6A, LCLAT1, GLI3, FAM114A2, MGST3, TRDN, DCP2, ARHGAP26, CHMP7, BHLHE40, SLC12A8, PRR5L, RAF1, KRT32, CYP2W1, BNC2, CLMP, EXT1, KCNH2, CHD9, MSANTD3, GRM4, ERI3, NALCN, CEMIP2, ETV6, PLSCR1, GRM7, B4GALNT1, MPHOSPH10, EPHA6, FRMD4A, MYL10, THSD7B, KCNE4, CNOT4, NR6A1, NBN, KRT5, NRG1, OBSCN, NDST4, CLSTN2, CDH13, LASP1, PDSS2, PDZD2, FBXO28, CALU, AGBL1, ZNF521, TTC22, ARHGEF26, ACP3, ZNF683, PDE3A, XPO6, KIT, CAP2, NRCAM, ITPKB, NEDD4, SORCS2, SULF1, LMBRD1, LYPD6B, FAM110D, CNTN3, ZFHX4, PDE10A, SEMA3A, ASCL5, DPP4, IL37, TEC, GAS7, MUSK, PLPPR1, ADAMTS12, DSE, COBLL1, HLA-E, OR10D3, ATG10, TRIM24, ZRANB3, TMEM170B, GHR, ELL2, RBMS3, VSX2, CRYBG3, RYR3, FGF5, PLEKHH1, FAM13A, IPPK, CFAP74, CTNNA1, LSP1, TLE3, ATP11B, FNIP2, ITGB6, VWA5B1, RHCE, SNAP91, OR6N1, KIAA0825, ZDHHC5, MEF2D, IRX4, SLAIN2, CAMTA1, KLRD1, UNC5D, TTC23L, PLXNC1, DNAJC11, ROR1, ADCY2, MYOM3, LBH, CERS6, PTPRQ, DENND1B, COL24A1, MARCHF3, ZNF462, LRGUK, BTBD9, TNKS, MAP1B, SH2D4B, METAP1D, DCLK1, CHAT, SEMA6D, EEPD1, RARB, CSTPP1, IL5RA, KANK1, SLC10A7, TEX26, GPR75-ASB3, FAM181B, CLASP2, C10orf71, COL28A1, LRRC7, CRTAC1, RGSL1, NPC1, MIP, STT3B, FRAS1, ZNF704, SPRR3, DCC, ANXA1, TYRO3, B3GAT2, EPHA5, NFYB, CCDC39, PRKCE, SNAP47, PREPL, SETD5, WNT16, ONECUT1, MAML3, ALDH1L1, IQGAP2, HHAT, SLC6A5, ZNF804A, LPIN1, APLNR, CPED1, DENND3, DST, SH3GL3, CCDC148, SLC49A4, LRPPRC, FMO3, OR13C5, DROSHA, SENP5, DNAJB5, PPP4R4, PHACTR1, MAGI1, ZCCHC4, UIMC1, GNG4, TJP2, OR6X1, ILRUN, SSBP2, TMED4, PCDH7, GALNT18, EXOC6B, ACOT4, SLC16A1, AKIRIN1, SMIM20, KCNMB2, CRTC2, PHACTR2, DNAJC5B, ESRRG, GFRA1, PALM2AKAP2, NAV3, SSBP3, GRIA2, ZFPM2, CSGALNACT2, DCDC2C, NTRK2, TANK, RNF10, EBF2, ARHGAP10, WHRN, LCA5, ADGRL2, MTUS2, MDFI, MAP3K1, CNIH3, GALNT10, FAT1, QRSL1, REST, CDH6, MAP4K4, NELL2, PLEC, HSPB3, GNG12, USP37, CCDC15, HPSE2, TYW2, PFN2, TRIM45, CARMIL1, GPATCH2, MYRIP, MYO3B, GABRA1, GALNT14, SQOR, SPOCK3, GALNTL6, TNFAIP8, CHD1L, OSTF1, RAB6B, PCSK5, KCNIP1, SCARA5, GPR39, DMAC1, NFIA, ERBB4, GPBP1, KDM3B, PAX7, FOXJ3, SNCAIP, ATRNL1, NTNG2, DLC1, SORT1, INPP4B, SGPL1, TET3, HK2, KCNK10, SEMA3C, KIF26B, NSUN7, NANS, NBEA, NLGN1, EMC2, GRK4, MAST2, KIAA1217, FOXE1, ASCC3, THADA, OR4C46, NALF1, EIF4E3, MUC4, SKAP2, MAN2A1, ZBTB38, ZBTB2, IL38, HPS5, KIF24, RANBP3L, KDM4D, FAM20B, LPAR3, SYT6, PI16, ETV1, TEAD1, TSHB, DNAH2, GALNT7, AKAP9, ADGRB3, PDHX, OTOF, PSD3, ADCY8, RERE, OSBPL3, GALM, SPATS2L, EVL, COL11A1, KIF20B, GPC6, RBM26, CALN1, PRPS1L1, CHCHD3, ATG5, GLIS1, MFSD2A, SMAP2, SH2D3C, PTPRG, CNTN6, AKAP6, DKK2, METTL25, PROM1, OR52K1, UPP2, RHOG, SGCZ, DPYD, FAP, MACF1, OPCML, USP47, TOPBP1, MYOF
